Paper: PMC6267593
Source: Rummagene, which extracts columns of genes from supplementary tables. Genes are given as human symbols even where the study used another organism, and not in the table's order.

Column: oncotarget-09-36017.nxml--Candidate_genes
Caption: Out of **1**  Genomic regions displaying CT patternsEGFRCDKN2AMDM2, CDK4PARK2CDKN2CHRASLS5TP53MDM4PDGFRAPVT1NF1TCF4MET
Genes (11): CDKN2A, CDKN2C, EGFR, MDM4, MET, NF1, PDGFRA, PLAAT5, PRKN, TCF4, TP53
